Source: Rummagene, which extracts columns of genes from supplementary tables. Genes are given as human symbols even where the study used another organism, and not in the table's order.

Genes (69): RBM12 CPSF7 RBM12B HNRNPA0 TNKS ARAP1 SFMBT1 GRSF1 RBM47 LARP1 WDSUB1 SLBP SNRPN PRPF3 ZRANB2 LSM6 PARP10 TRA2A PABPC4 PCBP4 PAPSS2 SAFB2 EPHB3 FUS YTHDC1 RBM41 CNKSR3 RBM17 RBM5 PARP12 PABPN1 RAVER2 MBNL3 RBM27 DGKH LARP7 PUM1 SUPT6H SNRNP35 ZFP36 KHSRP LARP4 PPARGC1A SNRNP70 PPP1R9A SF1 RRP7A KRR1 SPEN CSTF2 RC3H2 POLDIP3 CCAR1 STARD13 RBM18 RNPC3 TRMT1 G3BP2 SCML1 DKC1 SAMD4B PRR3 G3BP1 AKAP1 ZC3H7A MEX3C PAPSS1 RBMX2 TTC14
Column: 41467_2026_77627_MOESM4_ESM.xlsx-fig2A-RBP

Genes (63): RC3H2 RNPC3 ZFP36 QKI PPP1R9A HNRNPA0 AKAP1 ZCCHC17 DDHD2 KRR1 MEX3C FUBP3 RBM18 RBM45 TNKS CHERP SNRNP70 SAMD4B ACO1 SLBP ARAP1 RBM5 IREB2 RBM12B RBM47 MKRN1 TIPARP TRMT1 DGKH KHSRP TTC14 RBM15 RBM12 SPEN STARD13 SNRNP35 PABPC4 POLDIP3 RBMX2 PAPSS2 ELAVL2 PPFIBP2 CCAR1 SCML1 STIM1 PARP10 MKRN3 PABPN1 SAFB2 PCBP4 PRR3 LARP7 PPFIA1 ESRP2 CNKSR3 SFMBT1 BFAR MBNL3 RAVER2 DKC1 EPHB3 CSTF2 SUPT6H
Column: 41467_2026_77627_MOESM4_ESM.xlsx-fig2A-RBP_1

Genes (15): SAMD4B HNRNPL ZFP36 PPP1R10 CIRBP RBM15 TRMT1 DGKH ESRP1 PABPN1 CPSF7 SART3 ZC3H8 PABPC4 EIF3G
Column: 41467_2026_77627_MOESM4_ESM.xlsx-fig2A-RBP_2

Genes (8): FYB1 TSTD1 SEPTIN2 ADGRE5 PRORP RPS6 RIPOR2 SYNCRIP
Column: 41467_2026_77627_MOESM4_ESM.xlsx-fig3A-Gene

Genes (16): PCBP1 FUS RBM6 SNRPE PCBP2 PABPC1 KHDRBS1 ZC3HAV1 ZRANB2 PUF60 RBM38 HNRNPA1 KRR1 SYNCRIP TRA2A GRSF1
Column: 41467_2026_77627_MOESM4_ESM.xlsx-fig5C-RBP

Genes (16): GRSF1 HNRNPA1 PABPC1 ZRANB2 PUF60 RBM6 SNRPE FUS PCBP1 KRR1 KHDRBS1 RBM38 PCBP2 ZC3HAV1 HNRNPF SYNCRIP
Column: 41467_2026_77627_MOESM4_ESM.xlsx-fig5D-RBP

Genes (12): HNRNPF GRSF1 SYNCRIP ZRANB2 HNRNPA1 RBM6 KRR1 PCBP2 PCBP1 FUS TRA2A PUF60
Column: 41467_2026_77627_MOESM4_ESM.xlsx-fig5E-RBP

Genes (11): RBM6 RBM38 SNRPE FUS PABPC1 KHDRBS1 HNRNPF PCBP1 GRSF1 ZC3HAV1 TRA2A
Column: 41467_2026_77627_MOESM4_ESM.xlsx-fig5F-RBP

Genes (25): CSDC2 MKRN2 SPEN RBM11 HDLBP DND1 POLR2G SRRM1 PUM1 MSI1 RBM7 PAPSS1 EPHB6 RNF113B RBMS3 HNRNPA1 ELAVL2 HTATSF1 TIPARP YTHDC1 RBMS1 SF3A1 SAMD4A RBM8A RBMX
Column: 41467_2026_77627_MOESM4_ESM.xlsx-figS3-RBP

Genes (49): RBMX SNRPD1 U2AF1 RPS3 PABPC1 PPFIBP1 SYNJ2 LSM2 PPP1R10 PCBP2 PAPSS2 SRRM1 SHANK2 PHC3 PUM2 PAPSS1 PAN3 ZFP36L1 HNRNPR TTC14 LSM4 RBM7 RC3H2 PNPT1 PUM1 YTHDC1 RBMS2 SNRPD2 RO60 SPEN THUMPD1 PDCD11 ZC3H4 HDLBP SNRPE HELZ ELAVL1 SF3A1 LSM1 MATR3 PPIE ZC3H3 G3BP2 LSM10 RBM8A EWSR1 HNRNPH2 RBPMS U2AF1L4
Column: 41467_2026_77627_MOESM4_ESM.xlsx-figS3-RBP_1

Genes (18): TARDBP SPEN SEC23IP PABPC1 HNRNPC TRA2B RBM5 SNRPE LARP4 LSM3 SF1 ZFP36L1 SRRM1 HNRNPA1 PAN3 HNRNPL RBM41 SNRPD2
Column: 41467_2026_77627_MOESM4_ESM.xlsx-figS3-RBP_2

Genes (1479): ZFYVE19 ARPC2 KLHL42 STYXL1 SDHA MMAB HDLBP ANKHD1 LPP CAPG TTI2 TPT1 AP1M2 SMC5 MTFR1L UBE2B DNAJC8 KPNA1 PRPF39 TBC1D7 EEF1B2 RBM42 TMEM106C RPLP0 TM2D1 ANXA6 PXDN NDRG2 ZBTB35 SLC43A3 RPL17-C18orf32 UQCRH DNAJA3 TMEM71 TMPO NMB SIRAL1 TRA2B MFF CNIH4 MRPL24 SRRM1 PHACTR4 UBL5 KLHL7 CWH43 SOX4 MYO1G NAT9 BICD1 OSBPL8 DNAAF2 VDAC2 PFDN5 ILK PLEKHB2 KCNJ18 CPM FNBP4 EXOSC8 FLNB TMEM218 AGR3 FASTKD2 PRSS12 SCAMP3 SDCCAG8 MEAF6 CSDE1 OVOL2 PBDC1 PDCD10 RARS2 UNC50 MOSPD1 HYCC1 RPAIN TERF1 DDX1 MRPL55 MRPL36 EIF3M PAPSS1 GSN MAP3K8 DPH7 ACP1 SLC39A11 FDFT1 COA1 PTGES3 NEU1 WDR1 ANKRD12 SUCO SUSD4 PRR5-ARHGAP8 S100A13 RWDD2B GOLM2 RFXANK USP16 SMIM26 RAD1 NGLY1 SLC38A2 RELCH MBD1 KRT23 SSBP1 NFIC HIBCH ATG5 ZFAND1 NARS1 FBXL20 NOTCH2NLC UFC1 SLAMF9 SERF2 TULP3 STAMBP MKNK1 NUMA1 EIF3E MRPS35 KIDINS220 BDH2 TMC5 CHURC1 CEACAM1 TRMT1 GNAL DMTF1 DSTN PNISR ZNF384 HBP1 SLC39A6 UBQLN1 TPP2 REXO2 SPINT2 AK2 ATF3 EHF VTCN1 GK5 PSMD12 FNTA EPGN MYNN DNAJC7 METTL26 SMARCA1 SLC35E2B ARFIP1 PLAT FUBP1 DPM3 ATP2B1 C5orf46 ENO1 GPNMB APP MTMR14 TNFSF13B TRAPPC2L UAP1 SREK1 CBR4 EMG1 USP1 HOOK2 SVIL MAP9 SPATS2 GRB7 TET2 KAT5 PRMT2 SLC35B1 CHI3L1 MYLK PPCS MYO10 MAT2B SRPK2 PYM1 DRAM2 SYCP2 ANKUB1 DPCD MIF4GD TMEM220 KLK11 ABCB9 FDPS RARRES1 PI4KB SLC39A4 BRMS1 EFEMP1 GSTK1 PRSS16 CAMLG RALY EIF3B PDIA4 PPT1 MAGOH MARS1 CCDC66 CNN2 MYH10 ZNF600 KRTCAP3 PRG4 YY1AP1 EMSY COX7A2 SEH1L FAM177A1 SLTM SULF1 MAP3K20 TENT2 DDX50 SYNGR2 APLP2 SORBS2 BRD8 NUCB2 DNM1L JMJD1C LRRFIP1 UBTF ZC3H14 DDX55 PHF20 KIF9 MAGOHB ERGIC2 FBXO42 PAPOLA ODF2L PYROXD1 HSPH1 APEX1 CUTA RPS27 MR1 PQBP1 GEMIN2 ORC3 WIPI1 MMP7 MTPAP HNRNPC ZFP14 PDCD4 PROM1 PMP22 MAD2L2 DUSP14 TUFT1 STAT3 PIP5K1A TMEM237 CHCHD7 RSRC1 DAP3 SAP30BP TMEM179B YBX3 PFDN1 UTP6 BAG6 UBE2V2 ARFGAP2 PPHLN1 DTNB HNRNPH1 RPL15 ST20-MTHFS CNPY3 PPM1B WAC ATAD2B NPIPB12 SLC40A1 EFCAB14 TXN2 NDUFA8 MTHFS CFH EIF4A2 DUSP22 CD47 PLEKHS1 MORC2 COPE TCERG1 SEC23B POU5F1B GEMIN7 AKAP9 TMEM59 SRP54 ZNF33B IFT20 PLD3 DDX5 SPP1 GATA3 BEX4 TES ALCAM APOLD1 ACTG1 MRPS28 ANAPC11 SUMO1 NUDT5 PCGF3 PRUNE1 ANP32E TARBP1 TNFRSF1A COXFA4 VEZT EAF2 EIF4G2 DLG1 RHOC TMEM126B GABPB1 CFLAR NTF3 SGCE CXCL13 ISG20 ATAT1 SEC31A COPB2 SSBP2 TASP1 PLA2G2A AKR1A1 ZBTB38 FASTKD4 HNRNPR ITGAE OS9 AASS MYBPC1 SCAMP1 MCCC2 ATP6AP2 MLST8 POT1 TIA1 RBMX OCIAD2 RECK APOO RAPH1 BUD23 OXR1 ZFAND6 ADRM1 TM2D3 AMZ2 HP1BP3 NT5C2 IL32 PACSIN2 HNRNPF ATRX SYNJ2BP-COX16 AFF3 OSBPL1A CANX DNAJC19 BCAT2 SPSB3 ELAPOR1 RB1CC1 CKLF PARP6 TMEM50A SS18 TIMM17A TXNL4B RNF14 CEP78 COQ4 U2AF1L4 TAX1BP1 RPS24 LMNA PSMD4 GNAS MRPL33 POLDIP3 FNDC3B NOP58 SLC25A30 TMEM116 SUB1 ZNF585A PCBP2 ZNFX1 PYCR1 PAK1IP1 CAP1 BCL2L12 SCGB2A2 NR4A2 NECTIN4 NOTCH2NLA RGL2 WSB1 YWHAZ SRSF7 CELF1 YTHDF3 FUS DMKN TRNAU1AP SDF2 FBXO7 LYPLAL1 C2orf69 ZNF317 RBPJ TNFAIP3 CCDC91 HIF1A BTBD10 ANKRD36B ICA1 TINF2 RIPK2 TMEM41A RC3H1 MUC16 TMEM205 GANAB RALGAPB SERPINA3 GOLGB1 CD44 LRPPRC RBMS3 AZGP1 MARCHF7 HNRNPM TTC17 UBA3 AHSA1 VCF1 SUPT20H NABP1 BPTF SRBD1 DOK5 ZNF266 WARS1 MRPS12 YIF1B RAD23A SAR1A HNRNPH3 RERG ALOX12 LRR1 LARS1 YJU2B ETFDH DTYMK MACF1 PHC3 WIPI2 DCP2 ALKBH2 RBIS FASTKD3 ZSCAN30 GSTM5 IP6K2 SGK1 PHF20L1 GNA13 SMIM22 CREM TBX3 MRPL18 ARL16 DHRS3 HNRNPLL RBBP8 ANAPC1 ACADM HDHD2 MRTFA KAT6B ITSN2 ITGB1BP1 CFAP298-TCP10L LCORL DEGS1 CDK16 TRMT10B MRPS18B SHC1 CTNNB1 ZNF32 TJP1 HMGN1 SCG5 DDX59 PLSCR1 COQ5 MLX CRACR2B SDHC MPV17 ING4 RUBCNL UBXN11 KARS1 ZNF140 DYNLT1 HLTF TSSC4 ZFAND5 HSF2 EIF3K SDHAF2 PPP4R3B METTL8 ELOB ANXA2 LETMD1 MPZL3 MGST1 PPIP5K2 CD46 ITM2A LPIN1 FBXL12 P4HA2 PDLIM4 ANKRD10 SARS1 COX6C DST ALG2 NUMB SPDYE1 KANSL2 HSP90B1 RBM14-RBM4 DHRS4 GRHL1 H4C15 TMEM230 SNAPIN CCL20 SETD4 TPRKB TNFRSF12A FAM204A CNOT2 HNRNPK PRPF38B SPART CEP170 SMARCA4 ANKRD36 KCTD2 PTHLH SCFD1 ANKMY1 EIF3H CENPX SEMA3C QTRT2 ABITRAM FBXW9 GSTM4 SCAF11 LGMN PACC1 ERLIN2 HENMT1 DTWD1 MRPL9 IFNGR2 TRIB2 TAGLN LTA4H RNH1 CUTC ZNF518A MRPS18C UBXN2B AMD1 PSMG1 API5 NUB1 NDUFS2 ZBTB20 ORMDL1 ATG13 ERP29 COPS2 LARP1B NDUFV3 TUT7 RPLP1 INIP PMF1-BGLAP EIF2B4 CAPN7 YWHAQ HNRNPDL IKZF5 TRIM4 TCF7L2 MYL12A ZNF480 ACY1 TATDN1 TNC TTC3 MARK3 HMGXB4 HINT1 SFPQ ABHD11 ZNF28 PTK2 AHNAK ADD3 EVA1C DEFB115 RBM23 NBN PDCD6 SHISA5 DTNA SOD2 TMEM134 PHYHD1 TSPAN12 CLK1 SERPINH1 EGFL6 GRP SOX9 CTSL GBF1 CEP83 TRAPPC6A PPA2 COX5A MTUS1 USO1 AFDN RAB9A PTGR1 PAIP1 LARP7 TBC1D15 C10orf95 SEC61G NDUFAF5 DCAF6 MED24 HDAC8 MDM4 CNN3 ARIH2 EIF4A1 UBE2K CHID1 RPS6 BTG3 CARS1 TUSC3 ACTN1 LTAP1 PCM1 CLEC2D LYRM1 GTPBP8 ADIPOR1 CMTM7 RIMKLB CACYBP SELENOK MUC20 ZNF451 SFI1 NDUFS3 VAV3 MRPL42 DPH3 BANP DAPP1 P4HA1 DBI BRIX1 MLF1 DUSP16 USP4 SEC22C KRT7 N4BP2 FBLN5 THYN1 MTMR12 GPM6B UCHL5 AKAP13 PRPF40A LRRC23 SEPTIN2 KTN1 CERS5 RAB6A TBCB RAN ORM1 CHORDC1 ARMC8 DGCR6L TYW1B HDAC1 PTCD3 SERPINB8 RPS14 SEC11C MARK4 NAA25 SKP2 RBM17 PINX1 CREB1 EEF1AKMT2 MANBA TAF11 CHD9 STAU1 LUC7L LHPP DCUN1D4 HNRNPD RSRP1 C1S EMP2 SYNE4 GLUL FTO C9orf72 CALD1 PFDN2 EOLA2 CHD1 MBD4 YWHAB HADHB ZNF692 PSMA4 NDUFA11 BCCIP CCND3 SCOC NEDD4L CD200 BDP1 ANAPC15 GOLT1B TMEM14A UBA6 ILF2 RBFOX2 MRPL13 PRRC2C TANK C1D C2CD5 ARL13B HM13 PSMG4 CAMTA1 ANKRD13C PRL NAA50 POLR2G ELF1 IMP4 CD27 ROMO1 PPIAL4F MRPS26 EDN1 DMAC2 STK38L UQCC6 SPDYE21 OPA1 SECISBP2 MAX ZNF567 MGP IQCB1 NDUFB6 SINHCAF PLAA CCDC186 SRRT C2orf76 C1orf52 METTL9 TCF12 UBXN2A MZT2A ZNF644 AZI2 LBP PTGES3L-AARSD1 SPATS2L CAST FBXO3 DDX39A MED21 LGALS1 CHST9 SPARCL1 PITRM1 PCGF5 MELK DDX6 LEMD1 RAF1 YARS2 DDX27 HNRNPA2B1 NUP85 CRYZ SCP2 COPS7A ZNF165 EIF4E2 CPNE1 SRP14 ARHGAP12 PMPCB USP47 SON CARD19 SAT2 LSM1 PLAUR MIMS1 KCTD10 KCNA5 GALK2 TMEM87A ZNG1B LIMCH1 ZKSCAN1 MTMR2 CCNL1 FERRY3 EZH2 CAPZA2 TFDP2 TRPC4AP FXR1 IFI44 N4BP2L1 TRMT11 TMEM11 CSNK1A1 TCTN3 CNDP2 SBNO1 ARFIP2 NVL DGUOK ZNHIT1 AARSD1 GARS1 PKIB TMEM45A SCNM1 LY6K AZIN1 PUM2 ELN CRBN GMPR2 RRBP1 SCAPER P4HB ADCY1 CASP3 CDKAL1 ILKAP USP48 PDE5A EIF1 METTL3 ETF1 NFE2L2 LUZP1 XPNPEP1 FBLN1 PDXDC1 SPIN1 MORF4L2 MTIF3 SIRT2 DCP1A UBAP2 TPM3 FLNA PKIG THAP2 ZCCHC17 RSRC2 HMCES GRHPR TSLIG1 PLEKHA5 AMOTL2 THNSL2 CRIP2 PFKFB3 KLHL24 AIRIM ATP5PF ANGEL2 ZNG1E ASB3 POSTN CEP43 TPM1 HSPA9 SLC50A1 CCDC74A UTRN RCE1 MOB4 EIF5 FYRD1 RO60 HDDC2 NR2C2AP KIAA1217 GUCY1A1 SNAPC5 MBNL1 KANSL3 PCIF1 STAP2 RAC1 DERPC NUDCD2 ENPP5 ANKRD36C KDM5A RFX3 GLB1 HLA-DRB1 JKAMP MPPE1 AGAP9 NSF PDLIM5 SPDYA TOR1AIP2 RABGAP1L KLHL28 ARMH4 PABPC4 DPY30 GPS1 TXNL4A NMRAL1 TMEM267 LRP6 ABLIM1 CHIC1 MPZL1 ZNF568 ZNF586 CCSER2 HMGCR ECT2 ANKRA2 FARSB SLC25A36 YIPF1 MAGED2 IQCK METTL14 PRDX5 MTA3 PPIE ZNF76 FNDC3A RBM39 TCF4 TM4SF18 TNRC6B MTRES1 CBY1 MTNAP1 ESRP1 PSMB5 EDF1 UBR2 EMC3 MAP3K7 KLC4 BAZ2B TBC1D23 S100A4 VRK2 RNF181 ELMO2 IDH2 PRELID3B PRXL2A NUP62CL BOLA3 TLR5 ABRACL MELTF BCAP29 KPNA2 KIT ZNG1A ZNF789 TFPT KDM5B HSCB MAPRE2 MGLL WLS SUN1 ZNF135 NAGK RNF8 IL20RA NARF ST7 CADM1 ALAS1 SERHL2 GLT8D2 MITD1 ING3 LUC7L3 ODR4 RAP1GDS1 RAB28 TRMU PSEN1 IFT22 MACC1 NTPCR RABGGTB VPREB1 ANKRD17 BUD31 ATP5PB OFD1 ATF7IP ARID4B EIF3I PDPN SERPINA5 FBXW4 TIMM8B SRSF10 SSR2 FAS LEO1 METTL21A EWSR1 HORMAD1 CDCA7L ILF3 DBNL KCTD7 LTBP3 TRMT61B UTP18 ANKRD30A PREP NDEL1 DDX11 ENOPH1 KLF6 H2AC6 TMEM254 CRLF3 SH3YL1 BCL2A1 RNASEH2B CTSB PPP4R1 MACROH2A1 ECHDC2 DYNC2LI1 CCDC90B PUF60 NIPAL3 SLC25A25 ARMCX5 DIS3 MAD1L1 ALG8 UBC TRAPPC13 NEMF LRRC75A PHPT1 TUBD1 RIOK1 ZNF292 DNAH14 OSER1 GPBP1 RPL7L1 MRPS30 RCHY1 CMAS APTX CAP2 EED KMT2E PPIL3 RAD51AP1 PUM1 AP4B1 MIA2 ZNF267 LCMT1 AFF4 EEF1D CCT7 AHI1 EPC1 TSFM PAM CWC25 RAB25 RPS9 SPPL2A PRRT3 SRSF11 SRSF4 MRRF TPM2 SELENBP1 DUSP12 OARD1 PPP2R3C TUBB2B SMAD2 TMUB2 VEZF1 ICE2 PSMB3 KLRK1 PNPLA8 MT2A PTCD1 MIA3 ANAPC13 BCLAF1 AUP1 BRD2 ATP5F1B MCCC1 SENP6 ACAA1 CIAO2A SERP1 AKTIP VCF2 SRSF5 RRAGB SLC4A7 ITGA6 BIRC3 IFI35 LTB MOK GABRP PARD3 ETNK1 IFRD2 AAMDC ARID5B FN1 NCK1 NAP1L4 AP3M1 MTCH1 TUBB6 MTX2 ERVK3-1 DSC3 TLCD4-RWDD3 NCOR1 SNRPA1 OSBPL9 FGFR1 ZNF326 BORCS5 NOL8 LRRFIP2 NAA20 GPHRA ANKS3 CAB39L FARS2 TMEM70 XPO1 COPS5 CHTOP TSPO VLDLR CRLF1 RFC4 NUP98 FLAD1 IFRD1 DERL2 ACTA2 WDR81 YDJC ASPH GUK1 YTHDF2 ZNF790 HLA-G BSCL2 ART3 PTBP1 NTMT1 EXOC7 IMMP2L SAFB TLCD2 CYYR1 HLA-DPA1 TTC39A ZFR RPL3 TCEAL9 SNRPB2 SLC25A37 VRK3 LTF SLC29A1 C12orf60 FANCL NUP54 WDSUB1 FDCSP ZMYND8 NOP2 CDC42 WDFY2 ZNF207 TMEM39A NASP SSPN DERA NOLC1 RNF216 PCID2 ETFRF1 SERPINA1 PIGN MYL6B PYCARD UGP2 SRP9 SLC3A2 U2SURP ABI1 RBMS1 ANXA5 RNF10 HLA-A CDC42SE2 NUDT9 PIGT YIF1A UFD1 GMPPA ANKRD30B ZNF468 TPGS2 ZNG1F USP34 ZRANB2 TNFSF10 DCAF17 PPP1R42 RWDD1 USP33 GTF2I ITPRID2 CCAR1 NUDT16L1 CHD4 TGOLN2 METTL5 MRPS33 PHB1 VGLL4 PTS IFT46 FLOT1 MBNL2 TPD52 MLPH PON2 C6orf62 FKBP5 RPRD2 HERPUD1 NDUFB3 RBCK1 FRMD6 BID LRCH3 MRPL32 BABAM2 C2orf42 RAB2A FHL2 MEIS1 ELOC PEX13 UBE2C BANF1 EMC4 ANAPC16 GSTO2 CCNT2 CYRIB TP53BP2 DDX39B NME1-NME2 CLASP1 FKBP14 FBXO5 PSMC5 ARF4 SELENOF ZBTB37 PPP1R12A MEMO1 THOC2 TRNT1 SPINT1 TMEM14B SMC2 NBEAL1 CKAP2 STING1 CCDC50 RNF213 ZNF226 CALU NFX1 SLC75A1 RPL7A HSD17B7 PRPF3 GUSB PARL COX20 BCS1L RLIG1 BCL11A RHBDD2 METTL6 PRMT7 CAAP1 TCF25 RNF13 UBL7 PDHX BCL6 GPCPD1 YPEL5 PSME3 POLB C20orf96 LMO7 CMC1 ENY2 SLC37A3 TUFM VAPA ATP6V1H ATP5F1A ZNF880 TRIM2 NR4A1 NIPA2 DCN MTRR RNASE1 GOLGA4 LAMA5 ACSL3 ENOSF1 THBS1 TAF1A ZNF33A RPP38 NFIB TM7SF3 SHARPIN TRO SNX14 MRPL22 TTC13 MEAK7 EXOSC3 AP1G2 TRAPPC5 MDH2 DHRS4L2 SP100 ENPP2 PSME3IP1 EIF6 AARD TUBG1 GTF3A TIMM23 RPN2 SAA1 LYST BECN1 USP15 RPL12 MYL6 POLR1D GNPAT GET1-SH3BGR ARL5B WNK1 PIK3R1 FSAF1 ALG11 TTC8 UBAP2L UBB IFI27 RBM6 CD164 TBC1D28 HELB
Column: 41467_2026_77627_MOESM4_ESM.xlsx-figS10-gene

Genes (2289): ZCCHC13 RHBDD2 U2AF1L4 SMG7 SLFN11 TMF1 PQBP1 UBE2G1 EDEM2 SPPL2A DEDD2 NAA35 ARID5B ZFP36 ZNF430 FBXW11 CCDC25 GYPC RBM10 PLAC8 TCIRG1 CCNDBP1 FAHD2A PPP2R5C ERCC1 CYBA RBMS1 DERL2 DDX39A HP1BP3 NPIPB13 RB1 RAB29 TMEM134 GCH1 AKAP10 LIN54 HSPA8 NR2C2 RBM5 ESYT1 ABCC10 CFL1 RBM3 METTL23 ZNF292 RNF135 AP1G2 TIMCC POLR1D FOXN3 TRIM5 DDX19A ARHGEF9 SPOP CSNK1G3 SF3B2 CPNE1 ZNF451 CHD6 UTY METTL21A LITAF ARMH4 ATP5MK MMP25 TMEM273 CAMLG SMAP1 CTSB HINT1 RPUSD3 NUTM2E ARFIP1 TIGIT DGUOK BECN1 RPL5 MRPL21 GEMIN8 CCNL1 CORO1A GEMIN7 MIEF1 MLC1 TBC1D19 CYP20A1 BCL7B STAT4 NTPCR ABCB9 MLLT6 CD6 VPS13A LIME1 RUNX2 SMARCAD1 MRPS6 NDUFA11 DMAC2 HLA-A MKNK1 ITGA4 NT5C PIGBOS1 HDIP1 ARFGEF2 HERPUD1 ZNHIT1 ZMYM2 RNF146 MVB12A COPS2 LUC7L RALGAPB PSMA1 DPEP2 NCBP1 PSMA5 NDUFB5 IFI35 LCMT1 ZEB1 PTGES3L-AARSD1 HDLBP TESC RBM6 TPD52L2 ZSWIM7 GK5 NBPF9 PSTPIP1 SLC12A2 CCDC69 UPF2 ENTPD4 CD48 XAF1 UQCRH PYHIN1 GOLGA8R SUMF1 DDX54 RNH1 NEDD8 PCM1 ACP1 EXOSC8 SIPA1L1 CFAP410 GCC2 ICE2 GSTM4 PRPF40A SETD3 RASA1 CNOT8 JAML U2SURP FAM177A1 EIF2B4 PYCARD MBTPS1 PPCS IP6K2 IL18RAP SSBP1 HDDC2 TEP1 MMAB RAP1B TPRKB DDX6 MTMR14 HNRNPH1 MLX ATF6B GPR174 CREB1 TIMM8B STK17A DNAJC2 CFAP298-TCP10L COG1 NR4A1 CABIN1 CUL2 LAMTOR3 C1D CAP1 SRPK1 KLRF1 DCTD ELF2 DRC9 DUSP6 RASSF5 ARPC2 VCF1 GLB1 CMTM7 BSDC1 DPP9 TMEM205 VEZT UBXN2B VMP1 UBL7 TSPOAP1 UBQLN1 IWS1 KAT5 ZNF226 BCAP29 GABARAPL1 PNPLA8 PLPBP ITGAX PHC3 RBX1 STX16 SYK CCDC66 CARD8 EDRF1 CCL4L2 PPP1CA SNAPC2 ADHFE1 PUS10 ZFP14 METTL6 TBC1D31 SMARCA5 RPL10 FHL3 ANAPC11 NASP ARGLU1 CMC1 C3orf38 MRPS28 ADGRG3 NCK1 COPE KRIT1 LCORL TET2 VPS26A DZIP3 YTHDF2 YWHAQ KLHL24 COLQ TXN2 GMNN FSD1 USP8 SAFB2 PON2 APOBEC3G RPL30 ZNF276 MDM4 UBE2L5 CLIC4 CLDND1 TRERF1 FOXD4L6 FAM120AOS GIT2 ABHD18 PTBP1 RPL22L1 GTF2IRD2 GTF2I GLIPR1 LY9 TTC39B TERF1 STAG3 SEC22C PSD4 ZBTB43 SLC4A7 ZNF124 ANKRD36 PTPRC BIN2 POFUT4 NKG7 ZNF644 WSB1 APMAP UFC1 YPEL3 ZNF749 TMEM216 GIGYF2 AGO3 UPP1 ODF2 MINDY2 DRAM2 GLT8D1 HENMT1 NECAP1 CUTC MUS81 BTN3A2 SPATA13 MTMR2 RPL7L1 KLHL7 CEACAM21 PFDN1 NBPF12 SLC23A2 AREG GPR108 SINHCAF EMP3 ARFIP2 ATG16L1 RPL17-C18orf32 CRLF1 COPS7A ZMAT4 YAF2 AP3M1 PI4KB YY1AP1 ARRDC3 ENOPH1 TSPAN5 RABGGTB CDC27 ACSL5 USP28 SUGP2 VPS13B PXK LMBR1L TMEM208 PARP12 ZNF816-ZNF321P NDUFAF1 LSP1 INTS10 FOS CCDC146 DDX17 SFI1 NBAS ASXL2 ANXA2 PIK3R5 TMC8 RBMX CAST NUTM2D HNRNPH2 LRRC27 SMIM29 PIK3IP1 MRPL55 TSPAN32 ZFY HLA-DRB5 RPS6 B2M ARMC6 PHF3 GNAL MAGOHB CCNH RNF181 NBN APOL2 NAAA PLCG2 RPL3 HNRNPA3 VDAC2 NDUFS3 ZBTB35 GTPBP10 RAB10 LCLAT1 MPP7 DMAC2L CLK3 ILF3 TAF2 ACIN1 ATP8B4 RWDD1 SEC22B ITPA IKZF3 MAFF RFC1 RAB5IF SLC35F6 PPIG USP16 PAK2 AP2B1 PIGP HMGB1 NCLN RAB9A NAA25 NKTR TIA1 ZNF518A ATG5 ENPP5 NCOA7 GLCCI1 ZMYND8 TRPT1 AXIN1 RPL38 PLEKHF1 BRK1 SMARCB1 LRRCC1 MTERF3 ARPC4 SMG1 TMEM260 SETD5 GSTK1 PAM FBXO42 PAIP1 CD96 GNPTAB KATNBL1 SMUG1 SMC2 IL12RB2 EOLA1 MYLIP TMEM230 HSP90AB1 IRF2 GPR171 RBM25 KTN1 UFD1 BABAM1 ATM TMEM175 CUTA OSBPL3 AKAP9 PKM ZNF326 FAM133B TRAPPC9 C18orf32 SUGT1 MTRES1 INIP ACOT8 SECISBP2L DCAF5 WARS1 ZNF148 UROS MARCHF7 CD46 ITSN2 MYL6B GSTM2 PDGFD EIF4A2 LAPTM5 STT3B NOP2 WDR1 GZMH RASGRP2 CNTRL SHC1 CCDC88C MEA1 SNURF RAB37 NT5C2 XPO4 SYNE1 NEMF C2orf42 HOPX NMRAL1 DYNC1I2 RALBP1 SRRM1 TENT5A DNAJC1 SAMHD1 FUBP1 CCDC90B SF3B1 TBXAS1 TRMU ASL GLIPR2 MVD TRIM14 PRR5-ARHGAP8 CCND3 CLEC2B OGG1 MCFD2 PCID2 ANAPC13 ZCCHC10 SCAPER LIM2 NONO JMJD1C GZMB AUH APTX STK38 EBAG9 KLRK1 ECI2 PHKB FCMR BEST1 DTYMK LGALS8 ZNF600 BSCL2 SDF2 FAM111A SLC35A1 NDE1 IMMT CDK11B MARS1 SRCAP RSRC1 RUMY4 USP4 HDHD2 TTC9C LAMA5 SPDYE8 CELF1 PTK2B AP3S1 UBTF YIF1B SPDYE21 PRORP TUFM TNFAIP3 RPAIN SRP54 EEF1AKMT2 TGFBR2 SFPQ RGS3 TAF15 RNF125 SMARCA2 MRPL20 PCGF5 EOLA2 SRP19 NSMCE2 CNBP NTRK1 PPM1K PFN1 ARMC8 GNPDA2 TYW1B PTPN4 C1orf52 PPIL3 GOLGA8B PDCD4 CEMIP2 ELP1 CHURC1 SEC11A ETFRF1 RALY CEBPZOS LRBA ANKRD36B TRIP12 FBXL4 CAPN12 SUN2 ACAP1 UBAP2L ACSL3 VPREB1 RBM23 ATG13 INTS13 RECQL IRF3 ATXN2 ANKRD36C STAT3 PSMA4 FAM13B AHSA1 OSTC LBP AMPH DNAJA1 ANKRD44 AAAS KRABD5 IAH1 CCDC28B ANXA11 ZNF431 DHRS4 SLC9A9 EXOC7 APOO TOR2A FLII NFU1 SOCS4 SMAD2 LCK PAXX YIPF1 YPEL5 DOCK8 DDX19B GPR141 DCLRE1C CNOT6L WASHC3 MYNN HERC1 TXK SNX14 GUK1 SAT2 SS18 NEK1 GRAMD2B SPSB3 WDFY2 CPSF6 NEIL1 SSH2 IL7R UAP1 DOK2 RMDN3 C6orf62 CYRIB TMED5 ZC3HAV1 H2AC6 LBHD1 PHTF1 BCLAF1 NHP2 TRPC4AP CEP85L STAU1 ARIH2 CCL3 CD55 RAB5C CST7 ARHGDIB ABCD4 RAN TCERG1 KIN ARFRP1 VCPKMT ZNF76 DHPS ARHGEF3 RTCA MFNG COA1 NAA20 UTRN EIF2AK2 NUP62 ELOC ISG20 ZMAT5 YWHAB SAR1B SEC31A BABAM2 YARS1 GBP3 ARL16 SDHAF2 RWDD4 ABTB1 ADAM28 NEDD9 PEDS1-UBE2V1 PCMT1 R3HDM1 DAXX RPP14 HBS1L CROT MRPL24 PHF20 PDSS2 TTC32 MRPL43 SEC24B ING4 RIOK3 TMEM170A HADHB ZMYM5 LAMP2 SNX32 SLAMF7 C12orf43 SNRPB2 ECHDC1 CHTOP MACF1 TACC1 L3HYPDH NPRL2 SLFN12L NBR1 NCBP2 STARD3 SRRM2 OCIAD2 RNF166 SAXO6 TGOLN2 RAF1 MACROH2A1 LTBP4 ZNF718 APBB1IP PRR14L PPM1B DEFB115 NOP58 NUMA1 GTF3C1 N4BP2L1 CYREN API5 IFT25 REL LTAP1 ARAP1 TUBA4A DDX39B FCRL6 PHYKPL TRA2B FGFR1OP2 KCTD7 HNRNPA1 NFYC MIA2 TRMT2B HSF2 SMDT1 PRKRIP1 ZFP90 SUPT7L ITGAL ZNF559-ZNF177 C22orf39 RRM2 TTC3 NAALADL1 OSBPL8 TLE1 THEM4 PLSCR1 ST3GAL1 CHST12 TMEM71 IL16 CCNL2 TM4SF19 STARD3NL TRIM33 PTPRCAP TMEM9B LRRC75A TIMM17B SPIN1 GNLY ADAR CCL5 AUP1 ARHGEF1 METTL5 NFKBID BCL6 S100PBP SMG6 TBC1D5 NOC2L TMEM50A NFRKB RPIA HELZ MAPK1 HBP1 RANBP1 GDE1 CFLAR ZNF683 HLA-DRB1 C1orf74 ATP2B1 KDM2B CLASP1 ATF7IP SNAPC5 KATNB1 UNC13D SLC38A1 GYG1 PRKACB NDUFB8 TPST2 IKBIP ZFAND5 G2E3 B4GALT3 ITGB2 BRD2 RBL2 AKR1A1 ZNF567 IKZF2 RILPL2 CCL4 DDHD1 RPTOR EIF5 HLA-B ANP32E RAC2 PIK3R1 TMIGD2 RNF126 ARFGAP2 TM2D1 SIRT2 ZNF708 FBXO5 GPR68 SH2D1B KAT6A AKAP13 PUM2 FGD3 ETFA UBE2J2 PINX1 NDUFB9 AAMP RSPRY1 CD3G GPBP1 ZNF207 SDCCAG8 MATK SERPINB1 PDCD2 OPA1 MBNL1 ANXA1 LRRC37A3 NCKAP1L LILRB1 ASH2L THYN1 ZNF106 TCTN3 ACTL6A RHOC APEH PSME3IP1 PSMD5 PTP4A2 ZNHIT3 MEAF6 ASTE1 TBCE DOK1 AGK TPM3 RO60 TCF25 RSRP1 TRAPPC2L UBR2 RASA2 TNFSF14 RABGAP1L TMSB4X FBXO21 AFTPH RGL4 PITPNB GTPBP8 MRE11 RBM39 ACADVL SRBD1 TMEM11 ACP5 KRABD4 ATOX1 PDCD10 PRKCQ ODF2L UBE2A PLEKHA1 MFSD8 TMEM126B SDCBP MCCC2 DAP3 CSTF1 MRPL33 METTL17 MED30 PCNP MTF2 BANF1 SKAP1 ADA2 CLEC2D ABCF1 HMOX2 TP53I13 PARP9 AK9 GPSM3 SIGIRR NOLC1 ATP5F1B BCL2L1 CLK1 RANBP3 BEX4 VAV3 MTCH1 DPP8 STAT1 ZBTB38 AVPI1 SPDYE3 SLFN12 GABPB2 PRDX5 ARSG PRR5L INSIG1 PARP4 SAMD9L SNRNP48 SAMD3 FLNA TAGAP SPIN4 PPP2R2B GOLGB1 SUPT20H GBP5 RRBP1 PWWP2A HSP90AA1 ELOVL5 IL32 ARID4A RBM48 FTSJ1 NSL1 N4BP2 SLC50A1 NCR1 RUBCN TARS2 CSPP1 GMPR2 ATAD1 XPO6 NCOR1 PLEK SLTM FAS RIPK2 LYN NUDCD2 TPGS2 CLK4 FBXO7 NMUR1 PYM1 HYCC2 SSR2 M6PR OPTN EIF3M ACBD5 NME3 S100A6 BTAF1 THTPA STARD4 ACAA1 RACK1 MYOM2 CTSC ZNF101 RARS2 ARID5A HPS1 TEX30 SPTLC1 MAPKAPK5 WDR26 SMARCC2 METTL9 TPT1 GMEB1 PRRC2C BOLA3 HUWE1 EOMES CAMK2G NAE1 KLRG1 HPCAL1 TLR8 CWF19L1 SHMT1 MAP3K7 CNOT2 MRPL11 IDI1 RASA4B ADGRG1 MCTP2 CCDC82 SARAF PIGT RAD1 TRIM13 FLOT2 MOB4 SELENOF PCSK7 TTC13 NRM WIPI2 TFG STAT6 RBM12 IRF7 EMC4 GNAS GNA13 BCL2L13 YME1L1 SLC25A3 IVL PTBP3 PSMD13 CD226 TMEM222 MPPE1 FCGR3B OFD1 ATP5PF FBXW2 PCNX4 CYBC1 DECR1 SNRK POC1B PPP1R12A POLG TRAPPC6A C1orf162 ZNF138 FLAD1 DCTN3 FXYD5 TFDP2 TMEM179B CCSER2 PTPRA IFNGR2 NAPA NFAT5 POLR2J3 PEX2 CTSZ SREK1 CD47 GATA3 UBA1 NR3C1 CHD8 ALG13 DIDO1 SUCO SCP2 RPL31 EIF3K HAGH CANX RSRC2 LDHA SLC66A3 SIGLEC7 MKLN1 KLRB1 MRPS18B NGLY1 RAD23A NFATC3 CLPTM1 CLINT1 BIRC6 ANKRD28 ZNF484 SCML4 ZSCAN16 NR4A3 PDPR ACAP2 SLC35E2B ACTB SESN1 BRD8 CSDE1 ZBTB37 MORF4L2 ULK4 MED12 GON4L NCAM1 KIR2DL4 AAGAB DPH3 TG UIMC1 DCAF1 SRPK2 SYNE2 P2RY10 ZNF83 RLIG1 SUB1 ARHGAP12 RNF19A PRDM1 PIH1D1 VPS45 LIPI ATP5PB MAP3K8 TES MPV17 RBM14-RBM4 NAA50 HIRIP3 SUPT6H BTN3A3 STRADA CKLF PREP DNAJC19 FSAF1 SLC25A14 RCSD1 ERAP2 LGALS9C WDSUB1 ZNF638 NUDT16L1 IL18R1 PDCD6 MAP4 LYRM2 RHOT1 GUSB ZNG1A ARHGAP27 NBEAL2 ZNF518B KAT6B FCRL3 USP3 PRPF38B MRPS11 REV3L PISD SH3BP5 RCE1 GABPB1 PRKX ZNF33A PXN LMO4 RHOT2 ANKRD37 B4GALT4 SELENOT GPANK1 SKA2 RAB11FIP1 KRCC1 PDIA6 ZNF44 BANP NRDC NME6 BCL2L11 ZDHHC6 ZC3H14 IFI44 MTERF4 FYN PTGDR LTBP3 EPC1 CSNK1A1 TSPYL2 THEMIS2 TTC38 SPOCK2 EIF4A1 ZNF143 SEPTIN7 EYA3 MRPL1 CASP3 SMIM12 ATP11B ADA DERPC LAS1L PIGG CD160 GRK6 ATG4B FOXJ3 SMC4 PRSS2 KLHDC4 HNRNPH3 MTX1 FERMT3 PFKFB3 UPF3A FBXO44 CD99 MRPL10 MRPS33 CEP95 SERHL2 BRD7 KARS1 DNAJC25-GNG10 PIM1 COMMD5 LIG1 CCDC107 SH2D2A BMAL1 JOSD2 VEZF1 ARRB2 MRPL18 UBL5 PPP1R7 ADGRE5 LCOR TXNDC17 STRAP VTI1B PIGF MRRF FUS LBR ARPC4-TTLL3 CDKN2AIP KMT2E SRSF5 CEP57 ZNF800 PPP3CC RASSF1 LRR1 DNM2 APOBEC3F PUF60 PPP6R3 CREB3L2 GALNT3 MLST8 MRPL22 PHF20L1 DUT ARPC3 UBA7 CCDC7 NDUFS5 SLC7A6OS TMUB2 TANGO2 ABHD3 TXNIP ING3 KPNA2 CDK5RAP1 CNPY3 RNASEH1 STING1 KYAT3 KLC1 FTL ANKZF1 GALM PICALM FKBP4 PSIP1 ARMC7 RFC4 CLTA PLXDC1 PRKAA1 ZNF33B EHMT1 DAD1 CCDC159 USP15 HELB RBM42 BLTP1 FTH1 EEF1G DHRS3 NIPA2 ORMDL1 IRAG2 GRK3 PCGF3 JAK1 MRPS18C HMGB2 NOP56 GPCPD1 GOLGA4 AHI1 SHPRH DPM1 SBNO1 JMJD6 SPNS1 DENND10 MRPS5 RAP1GDS1 CHD9 CD72 HSH2D LGALS9B ATP5F1C TMEM131L RAP1GAP2 CCAR1 RNF10 MYL12A SERPINB9 TANK CDC42SE1 TUT7 NAA16 UBE3A KCNAB2 SYTL2 CEP83 ZCCHC17 SON VRK2 MEI1 TRPV2 ZHX1 RBIS RABL2A SPON2 CASP10 SEPTIN6 TRAPPC13 ZNF107 PRUNE1 AKTIP UBOX5 SPRY2 SLC7A6 ARAP2 KCTD10 AP1B1 RBM7 COMMD4 RPL24 SLC25A26 TBC1D7 GBP2 CTBP1 ANAPC1 CYLD MAZ DPYD CASP1 PCNT NHERF1 IL10RA HCLS1 WAPL FASLG ORC3 ZNF48 PSMG4 RGS19 PILRB LAT NTMT1 ZNF266 G6PD SHARPIN CRBN MRPS16 OASL CCNK HSPH1 GOLM2 LPP PITPNC1 IKZF1 RNF213 GOLGA8N NCALD IRAK4 CALM1 INTS14 MYL6 SAR1A SLC38A9 TMEM183A RPL14 OVOL2 OARD1 KLRC3 PSPC1 RAB6A LRIF1 UBC CEP78 LYPLA1 LAIR1 SLAMF6 PLAAT4 PPA2 DNAJA3 ZNF331 FKBP1A HNRNPA2B1 C11orf21 NFE2L2 MYO1F PRPF3 MRPS10 SDR39U1 RFTN1 BLOC1S6 EIF6 TMBIM4 PRKCB GBA1 IFI16 HLA-DMB COPS7B LYAR ITGAM RNF14 SERP1 METTL26 MITD1 CD38 ANKRD12 NSFL1C MPHOSPH9 MAGED2 TC2N NARS1 PNISR YJU2B DHRSX AASDHPPT TMEM14B COX20 ILKAP TAMM41 ASH1L STAU2 PPHLN1 ABLIM1 DGKZ LPCAT1 BPGM PHIP DCP1A HNRNPDL PGS1 BST2 TRIM39 BCL2A1 MIS18BP1 PARP2 SAMD9 ANKRA2 OR2AG2 BTG1 ADAM8 NUDT22 CA5B SECISBP2 ZAP70 DPP7 MYL12B ZBED5 TCEAL8 TRIM38 ASB3 SCAMP3 GPS1 FBXL12 MR1 RTN4 GAPVD1 SMN2 CD8A NLRC5 ASCC3 CTBS SET FBXO3 PTPN2 TNFRSF14 CNOT9 ACADM GSAP POLR1H ZNF211 VPS26C UTS2 RMP64 CCDC59 ADGRG5 PPIE FAM204A ALG3 SP100 RNF216 VMA22 KIAA0586 NARF ZDHHC20 SEC23B CYTIP GOSR1 CD53 TSLIG1 HNRNPM CORO7 NT5C3A CLASP2 LAMTOR4 CD74 MED4 CHORDC1 CCDC91 OSTF1 KCTD13 WTAP ATXN3 PREB LHFPL3 ABCB7 SP140L CIRBP LUZP1 PBDC1 LZIC ICAM3 IFITM3 ARRB1 PCBP2 RGS1 ANKRD10 COG4 ILK LSM14A PTS TRMT1 CCDC186 SERPINB6 ARL4A PPIA CTDSP1 ZNF30 PARP15 RNF144A RFX3 BID DNPEP MRPS22 LARP7 KLRC4-KLRK1 HELQ PAFAH2 MX1 CBLB CDC37 SFT2D1 SNX20 RER1 DTHD1 KLC4 WNK1 CRCP UBE3B PLGLB2 ZFP36L1 SAE1 S100P ELF1 TAX1BP1 POM121 LZTFL1 CCL3L1 ZG16B XIAP HSPBAP1 PSMB9 ARHGAP15 LONP2 NR2C1 CARS1 OSGEP ACTG1 KLHL20 LPIN2 NUMB TYROBP PPP4R3A WAC EIF3I ANAPC16 DDX55 SRGN NPIPB3 NIPA1 PBRM1 RDM1 IFRD1 KLRC2 DDX60L LTA4H C12orf57 PRXL2C RAB4A DCP2 FKBP5 ZNF789 SCFD1 TBCD KIR2DL3 YIPF4 FCGR3A CREM C12orf75 HNRNPR LIMS1 APOBEC3H CTSW MBNL3 NR4A2 NPM1 ECHDC2 EVL PSEN1 KLF6 ITM2A P2RX7 LETMD1 OSBPL9 RNF149 PDZD11 SUMO1 DUSP22 CX3CR1 LTB ANKRD49 RIN3 HIF1A MIF4GD MCM7 USP33 ALKBH6 EMC8 ATAD2B PANK2 MTRF1L ICAM2 ZNG1B TMPO GMFG TMEM141 P4HA1 GNG2 GPR18 ANAPC5 RPN2 SAT1 UBA3 DENND2D SDHA ZFAND1 RALGDS TMEM156 YWHAZ RBM17 PHKG2 YDJC ATF2 BPTF EIF4H AGTPBP1 TNRC6B DHX35 KIR3DL1 LYST PTPN22 DCTN2 C10orf95 TRAPPC3 PARP6 SYTL3 NUP88 BTF3L4 BTN3A1 CD2 SYNGR2 SFXN1 PPP4R3B CBR4 SRP9 GSKIP DYNLRB1 NUCB2 IRF5 PRR13 KLRD1 DIS3 UBE2F SAFB VAPA GIMAP4 ARPC1B CCNT2 ARPP19 GARS1 TAS2R14 CHCHD7 SYTL1 VRK3 SYNJ2BP-COX16 CASP8 DYRK4 SNX6 MTX2 ALG2 FYRD1 THRAP3 TBC1D23 CTC1 CD247 MRTFA PORCN EIF4G1 USP47 ITFG2 ZBP1 CATSPER1 CD58 KLF2 FYB1 TRMT13 BOLA2-SMG1P6 STN1 ZNF253 CRYBA4 RFFL KDM5D EXOSC3 TRAF3IP3 VPS28 FYCO1 PPP4C FOXP1 SLC10A7 DNAJC8 HSCB BCL11B PTGES3 DNAJC4 NFKBIZ NMRK1 IFIT3 DENND1B ZNF544 SENP6 TMEM106C TMC6 SRSF10 STK17B POM121C ALDH3A2 TRAPPC6B TMEM126A DNAAF2 POLR2G DIP2A ZFAND6 PHACTR4 ZC3H11A INO80D SHFL PUM1 GZMA HSD17B7 TSC22D3 CACYBP RNF6 DENND1C WDR77 MRPL32 UBA52 CELF2 ASB8 MMS19 LPIN1 TMEM220 ACTR10 PSMD6 ANXA6 SP110 ATXN7 DGLUCY MTSS1 EIF2AK1 RPA2 HMGXB4 MAGOH PPIAL4D TLK1 OAS1 PAXIP1 TMEM165 APLP2 HLA-C MRI1 ARSK KIR3DL2 TRAM1 CIAO2A YBEY NCOA1 FAM107B RNF34 MTDH CHKB KIR2DL1 RFXANK HSPA1B CD164 PTER PATL2 TMEM263 CD2BP2 BCCIP RHOA RESF1 DCUN1D5 RBM41 CRELD2 SCNM1 SRSF7 CDK11A ZNF611 UROD ZFAND2A ANKHD1 RPP25L SLC38A2 HLA-DQB1 CD37 HPS4 LSM1 FDPS MRPS9 DUSP1 TSEN15 PIGL HLA-F ARHGAP30 ZBTB20 DYNLL1 ATG4C ABI3 FPGS CEP162 SUPT4H1 ATP6V0B ZFX SVIL TRIB2 RPL6 DENND4A CARD19 APBA2 PTPN6 LDB2 GTF3C5 RPS15 BIRC3 NVL BIN1 ZNF195 NEU1 TGFBR3 CUL5 ZNF585A RNASEH2B PIM2 NABP1 CHFR BTBD10 DUSP12 DDX50 TMEM70 COX7A2 PRRC2B EEF1A1 ATOSA UCHL5 ATG12 AGTRAP CDK10 ZMYND11 RNF4 UBB ZC3H13 ZNF880 ADPGK RPS3A RIPOR2 TRNAU1AP CDC42SE2 PRPSAP2 CALU RPS14 HNRNPAB ANAPC15 NUCLEOLIN CHD7 ASDURF ADRM1 ZNF200 MRPS14 CEP63 PTCD1 MIA3 HDAC8 ASCC1 TBC1D3B YTHDC2 KANSL2 SENP7 SMIM26 PSMB3 CNIH1 HM13 MATR3 ATRX PPP2R3C SNRPG RASAL3 SP140 BTN2A1 AOAH PPP1R42 MYBL1 PTPRE NCR3 CASP4 TM2D3 CENPK ITGB7 PRRC2A RBL1 SERGEF STYXL1 RPS6KB2 SFSWAP MCMBP ELOB RNF167 GPATCH8 ETNK1 IARS1 UGP2 ACYP1 MAP4K5 THOC5 ELMO2 TAOK3 PPP2R5D PUS7L BCAP31 NOL8 LNPK PMPCB SLFN13 MTHFS VDAC1 HIPK2 HNRNPC EIF4E2 CALHM2 GNGT2 CD244 ABI1 MAX MRPS26 PML ANKRD17 SLC20A1 HLA-E BFAR LUC7L3 TRIM4 PLEKHB2 OGFOD3 RCOR3 RNPS1 PDE5A DPY30 SLC35B1 TOP3B TAPBP MIER1 CENPX TTLL5 LGALS9 RSU1 SRP14 USP9Y CERS5 BTN2A2 CLHC1 PRMT2 SH2D3C ZRANB2 ARHGAP25 NFKBIA UBA6 ADD3 TTC17 S100A4 IDH2 FOXO6 UFM1 DUSP10 PDCD6IP EWSR1 RASGEF1B DDX5 MAD1L1 TOR1AIP1 LAX1 ABHD14B STK4 PCED1B TRAPPC2 RPLP0 SERINC1 HNRNPK CYB5A TLE5 LGALS1 HMGN4 SNRNP70 RNF111 MGAT1 KXD1 PHF21A UBE2L3 GIMAP6 PARL BNIP2 IFITM2 TTC31 ZEB2 EFCAB14 TMEM42 ZNF217 SLBP IFT20 FXR1 TFAM GTF3A RPL21 TENT2 PSMC6 TLCD4-RWDD3 RPL34 STAG2 ITGAE FNDC3A DBF4 SPTAN1 CCM2 EPSTI1 PFDN5 MAPK14 FGR BCAS2 HECTD1 MFSD1 SMCHD1 HNRNPF NFX1 CBFB MEMO1 MRPS12 AFF1 PHF1 GNL2 CD69 AZIN1 ERP29 EZH1 MTO1 RPP30 HMBOX1 SCYL1 ZNF429 MTCH2 CGGBP1 TMEM128 IFNG TSEN54 HACD4 TTC33 MTIF3 FAM120B GSTO1 TECR MED15 SLC16A3 IFFO1 HMGN3 NLRP1 LAIR2 TFAP2E RMDN1 RNF41 RPE RPS9 CDC42 TRIB1 SNRPA1 PRPF39 SCYL2 TPP2 VPS29 UBE2D3 EZH2 KIDINS220 UPRT BAZ2B ANGEL2 CHIC1 RPS3 SETX TOGARAM2 ARB2A TTC16 GPHRB SLC15A4 STRADB HMGN1 UXS1 GBP1 ZC3H7A HSP90B1 MBD5 ISCU CHD2 MFF POLB CHID1 N4BP2L2 SYNRG SLC5A3 PTMA RBCK1 DMTF1 CD79B SCAF4 TRNT1 NDUFA12 EMSY HNRNPU NAA38 DENR PARK7 TRA2A OS9 ID2 XRN1 SRSF11 PARP11 EED SIDT1 TEX264 NAP1L4 FLT3LG PSMA2 CORO1B ZNFX1 DRC2 EEF1D NBPF14 HAUS2 ITGB1BP1 RRP7A HNRNPD GALK2 MRPL9 CD300A ZDHHC17 BAG4 INPP5K PARP8 FOXN2 NAP1L1 JAK3 APEX1 GAB3
Column: 41467_2026_77627_MOESM4_ESM.xlsx-figS10-gene_1

Paper: PMC13649708 (part 1 of 2)
